Gene lists read by software from the paper's tables and supplementary files (Rummagene). Names were converted to human gene symbols, whatever the organism studied; row order is not kept.

Genes (1588): ERBB4 MYH7B TMEM52B ALOX15B AQP6 CREB3L3 TREML4 FGF9 RGSL1 SEC16B TEX52 KLK7 PRLR FAM193B SLC14A2 OBP2A IL4 APOC2 PITX1 TJP3 AARSD1 DPP6 PRR33 ALKBH6 RAB4B NR3C2 ALDH6A1 VTCN1 BGLAP LY86 ANGPTL1 OR56B2 IL4I1 IRF4 LHX1 SLC22A8 TYROBP KRTCAP2 SSTR5 DNAH1 KLK6 KRTAP5-10 MEFV TNFRSF4 OR2I1 TFAP2E TM4SF19 PLEKHO1 MCOLN2 SHOX2 CNTN3 AVPR1B GOLGA6L10 ANKK1 DCST2 NELL2 LCT SLC6A17 CSTA HPD EZHIP PLAC8L1 DAPL1 HAMP BHLHE41 PLPPR1 PSKH2 H2BC7 MSC CBY3 CLEC2D HPX TENM1 GAL3ST3 PLXDC1 CD300LF ELAVL4 TRPA1 NELL1 PLD4 SEC14L3 LYPD6B BMPR1B LILRA4 XPNPEP2 SLFN13 MICAL1 ISM2 TAS2R5 TMEM91 SMIM9 CENPA PMFBP1 GCNT7 CHL1 GGTA1 ZMYND15 FBXO41 USP50 FABP6 TUBA3E TIGIT BLK MMP25 ADAMTS14 PBX4 SIRPG GBP5 IGFLR1 GNLY DAND5 ARMH1 DLX2 SALL3 CCDC188 CLRN3 LOC102723475 COXFA4L2 TNNT3 CD19 FSCN3 SAG DPEP1 CRIP1 PHYHD1 ASCL5 SVOPL ZC3H11D HLA-DPB1 STAC3 MAB21L4 TMEM272 UBAP1L SLC38A4 VEGFA LTB4R2 ITIH4 SLC28A1 PVRIG TOGARAM2 PAH KRT72 ADCY7 CCR4 CWH43 DRICH1 TBC1D10C FMNL1 SPDEF FCRL3 BSPRY E2F2 LTB EVI2B SGSM3 HAPLN1 UBXN11 ADD2 CFAP44 TREML1 AP1G2 KLRC4 UBE2QL1 CXCL10 GOLGA8B ASPM CGN RAB25 IYD H4C5 HCK BATF IL20RB IFNG DMRT2 NCF1 NNMT NXPH2 POLQ WNT10B MS4A1 RPS6KA6 ACOT12 SLA GOLGA7B AGAP4 FOXP3 CCL18 FYB1 MYBL2 CCL14 IKZF1 SLC38A3 EBI3 OXGR1 CDRT4 PLSCR3 RBM11 UTS2 ARG2 PRR35 CSF1R LHX8 GPR174 SLC17A4 SPNS1 OVCH2 DNAH11 THEMIS2 CRX SAA2 C1orf116 PRRT2 MUC12 OTOF APOBR RDH16 DCSTAMP CCR5 AGAP2 CORO6 ASIC4 AICDA DUXB GAL3ST4 LOXL3 SLC16A8 CD3E ERFL TREM2 CXCL9 PRRG2 PCP4 PDCD6 DDN RNF207 PIF1 WNK4 AGER FAM229A TNFSF13B ATP4B BTBD16 ARHGAP30 GPSM3 ARL6IP4 PLPP4 C3orf22 FRMD7 MYO1A FBXO43 SIX4 PAQR6 IL2RB NTN5 SEMA5B SCNN1G SMIM43 SRPK3 RGL4 SYT7 CCDC73 PKMYT1 PAQR9 VGLL1 NPIPB4 GPC3 HRG NOL3 CALB2 ABCB6 ZMAT1 KRT36 TP73 IL21R MUC16 CDH4 PLPPR5 IGFN1 SRARP WDR27 ORM2 MAP4K1 C4orf54 IL2 GUCA2B HTRA4 HLA-F P2RY10 DCST1 GNG3 BCL2L2-PABPN1 ATP2A1 INO80B KLHL6 MUC5B BTNL3 SLC7A8 NABP1 CIMIP2A GFI1 AGBL2 C19orf67 LIMD2 C5orf58 CGREF1 SFRP1 PNPLA7 PRICKLE4 CALY FBXO39 SPI1 FLT3LG PLGLB2 SUSD4 POU5F2 CES3 ALPK2 SOST HES5 PTPRN MFSD6L SYTL1 ANO5 TNFRSF25 LMNTD2 SUPT4H1 FOXI2 CCR8 FREM1 LST1 ANKRD36 C16orf54 TAS2R10 CARD14 KLRC1 STAMBPL1 SLC6A2 NIPAL1 SP140 DNAJB13 COL26A1 DLX4 SLC12A3 HSF4 CALB1 CST7 TRAT1 F2 COL11A2 MOGAT3 ACP3 NDUFV2 OR10A2 GAS2L3 POU5F1 ADAM28 SLC30A2 CX3CR1 CIROZ NR1I2 TSPAN16 STRA8 HEPACAM2 CYP1A1 TLR10 ARMH4 CTLA4 RALGDS CEACAM21 PCARE GRIN3B FCRL5 NODAL EPCAM IGLL5 RALYL TCP10L GPR82 CNIH2 HPCA SLAMF1 SELPLG RBPJL NOL4 CCL16 LTA CCDC88B HS6ST3 FDCSP HLA-DOB IDO1 CARD9 DOK2 MYO15B SCGB3A2 MRAP2 DLX5 BIRC7 BIN2 RNASET2 C12orf42 A4GNT CD8B CATSPERQ LRRTM1 NPIPB13 HLA-G SLC18A1 SLC17A3 FCRL1 LTB4R NPFFR1 HELT MICALL2 CDC50B PGLYRP2 APOBEC3G SALL4 MARCHF10 SERPINI2 NUP210L CATSPER1 LIPH BTK LBX2 SLC9A2 TLR7 NPHS2 EPO SPIB LYZ IRX2 SCML4 TYMP FABP1 SMIM33 TTN GBP1 OLFM4 GCGR ESRRB MMP21 CLEC7A OR9Q1 NLRP1 XCL2 ST3GAL3 KIF21B LOX RHCG MYO1G HYPK SPATC1 PATL2 DCAF4L1 OCM LRTM3 CGA NKG7 INPP5J DOK3 CYTH4 PZP GP2 TMC2 TRIM73 AQP2 CD33 TSGA10IP TNFSF8 CIMAP1B RSRP1 EFCAB8 TMPRSS9 ELF5 CALCA EPN3 PTHLH CD3G GOLGA6L9 PLA2G2D MSH4 SLC16A7 GPAT3 ESRP1 CCER2 GPR18 CD52 FCER1G NLRP7 DCDC2B SAA1 SPTBN5 DNER CD200R1 ARHGEF39 LDHD ITGAM ATF7-NPFF MS4A6A ENAM CLEC2B ADH1C RNF150 YJEFN3 LILRB1 TTLL3 LSAMP GPR141 PAX6 ADGRF1 CCBE1 PLEKHN1 SLC30A8 IL2RA SLC2A5 PIK3R5 UBE2C ATP6V0C ARHGAP33 OMG CHMP4A C12orf71 C1QL1 HSPA2 KIAA0408 CASP5 SLC4A1 REELD1 KRT81 ABCC3 CCR2 CCDC194 LAT2 SLITRK5 PROX1 TNNI2 XRCC3 MYO3B SYT10 VWA5B1 C20orf204 GOLGA6L4 DEFB1 PGF CLEC17A BATF3 CTAGE6 EGLN2 ICOS PTPN22 CACNA1F NKPD1 B4GALNT3 OVOL2 CIBAR2 VIP PSORS1C2 RGS13 TBC1D3L NEUROD2 PPARGC1A MAL GABRE TSPAN32 SEMG2 DQX1 CSF3R CD5L SOSTDC1 GPR55 SLA2 COL4A6 GPR15 SIT1 MT1H TAGAP XCL1 SASH3 SCO2 FGF1 SH2D1A CP CXCR4 CCL4 CXCL13 PSTPIP1 FOXA3 ENPP3 TUBB2B TRIM34 FUT7 SULT1A3 PTGDR IDO2 IFITM5 ADAM11 DPP10 SLAMF8 IL13 FCGR2A C1orf226 EMB MTCP1 UHRF1 NOS1AP GRK7 RUFY4 ADGRE2 XCR1 TLR6 OR2AT4 VWA3A ASNS KCNJ1 NCKAP1L TSPAN8 PLA2G4B NPIPB5 PRSS55 TUBAL3 KIF18B ZNF804B FCGR2B ARMC12 EGFL8 ARHGEF10 CIB4 SMTNL1 POU2AF1 CDK5RAP3 CKLF CD40LG KLRK1 RPA4 HTR6 ADAM29 TPH1 STX1B TF NHLH1 CKMT1A MRPL38 TNFSF9 RBBP8NL DLX1 PRAM1 C11orf21 ARRDC5 LRRC63 FGD2 STRADA NDNF CDSN KCNG3 HDC ZNF488 ZGLP1 FAM222A FER1L6 ADAMTS10 CD2 MNDA FBXW10B TNFRSF13B CHKB TRPV3 HCAR1 ZC3H12D PPFIA4 TMEM74B PCDHGC5 PNMA2 MCCD1 SLC24A2 FAM167A CPN2 SLC2A12 PNMT SLC13A2 SLC35G3 CLEC9A CATSPER2 NTNG1 GPS2 NIBAN3 BEST4 IBSP ZP1 SPDYE5 NPTX2 IGSF6 ANXA10 CDHR1 CCDC18 UCN IL18RAP TRIM46 RASAL3 C2orf92 PLCB2 FRMPD3 HCST HK3 C5orf46 CFP APBB3 CENATAC RASSF5 HES7 ERMN VAT1L C10orf71 MYO3A EGF RHOXF1 BCL2A1 NPIPB3 GPR84 SMIM23 ZNF692 ASPNAT RNF31 CD96 MAPK4 LCK SARNP PABPC1L ODAPH MAPK15 SIGLEC7 CLEC5A PPEF2 P2RY13 PRSS51 NDST2 BSND IL16 CA10 CD300A HLA-DQB1 MUC17 PVALB GZMB KISS1R PRR15 WSB1 FMN2 B3GAT2 SLC60A1 CD84 SLC11A1 ASMT XK MS4A4E MYEOV A3GALT2 CRABP1 PRR4 CLCNKA CXCR6 SERPINA5 AOAH CD247 CROCC2 GPR65 EDDM3A SLC5A5 REG1A ANKLE1 RBM14-RBM4 TRPM2 LHX2 XAF1 HORMAD1 PYHIN1 BRINP3 KCNA7 MPPED2 OR56B1 KCNIP2 ATP1A1 SACK1F EME1 SCGB2A1 CCL25 C10orf105 CD53 CTRC IFI44 BACC1 GTF2H4 ARPC1B MGAM2 LRRC52 RTP5 FCHO1 GNB3 CCDC154 AMH HSPB7 AGAP9 SHISA2 STC2 IFI30 AQP5 ADGRV1 BIRC3 MATCAP1 LINGO3 TBC1D3B MSH5 INSL3 NPIPB15 LCNL1 VARS2 RHBG SCART1 SCNN1D EN1 CYP2E1 FAM186A STPG3 FOLR3 GRIK3 LBHD1 HOXB9 DPEP2 ETV7 STAB2 FXYD4 BTLA LILRA6 GOLGA8A ATP6V1B1 ERP27 SLC28A3 FOXH1 UBASH3A KRT7 FAM209A MILR1 SCN1A APELA CCDC17 GHRL CCN5 PTPRC SLC6A7 SIGLEC1 FBN3 GRID2 HLA-DQB2 CCL4L2 C4orf50 CRTAC1 ARHGAP11B JAKMIP1 GNRH1 CFAP74 TMOD4 SLFN14 OLR1 ARHGAP9 LY6G6C MYH15 IQGAP3 OTOA LMX1B HJURP LRRC39 PDE1A RASD2 ARL4D PKD1L3 PDE6C CLCNKB RPS17 IL7R RAC2 ESRRG EXOC3L4 LRRC2 S100Z NEXMIF FKBP2 SLC36A2 SPINK13 GPR171 ATP6V0D2 MAP7D2 GRHL2 COQ8A ANGPTL8 CD69 GARIN1A LSMEM1 TOX3 IRF9 CD3D KERA FCGR3A EHF ATP6V0A4 DUSP9 ARHGAP22 CCDC116 NCR1 HDAC10 UMOD CCL20 PLA2G6 KCNN4 COL5A3 KCTD8 MPP4 PAM16 CC2D2B SH2D5 HES4 CHRNA4 TACSTD2 NME8 KCTD19 SPN VXN BTBD19 STK32A RAD54L LY6L IL9R KCNT1 RBM46 FGFBP1 MYH3 SLC26A7 CASR CORO1A TAS2R20 NLRC5 NOD2 TIFAB OBP2B CHD1L DNASE1L2 CKMT1B ITGB2 LGALS9 HMGCS2 WNT1 S100A2 BMP7 RNF175 LY6G5B ADORA3 DOC2A LCP1 ZNF683 TLR2 VENTX KBTBD12 TLCD3B ALOX5 DNA2 SEPTIN5 CD300C OTOG HMX2 MUC15 CCNL2 NPIPA9 TMIGD3 GAB3 CA9 TROAP UGT2B11 PRKAG3 MZB1 TMEM207 RASL10A GZMA GPRC5A GPR31 SEC14L4 SUMO4 HHIPL2 TEX29 CLEC12B CYP21A2 CCDC180 MARVELD2 CYP2J2 WNT7B MYOCOS C1QB TGFBI NR0B2 NFKBIZ PTCRA C1orf162 TEX13C CUZD1 CLEC4F CD48 NPIPA1 ICAM3 LYPD4 TACR3 GRAP2 CSF2RA TNFSF14 ZC3H11A VWCE STAC2 NFAM1 CD27 LOC102724594 SLC4A9 IRX1 PPP1R1B PTCH2 THEMIS C3 ABCA10 FOXI1 BRICD5 CHI3L2 GALNT17 ITGAX RPRM CCDC78 SOX11 GABBR1 GOLGA6L7 JAML FANCG BORCS8-MEF2B PRF1 CRTAM PCK1 PADI3 JAK3 TUBA3D PLAC8 SLC13A3 LAD1 EVI2A SIM2 CATSPERD MUC22 PRR15L ABCA4 GZMM AKR1C8 GPR25 LY9 AIRE CLN3 KCNJ10 RPL36A C1QA CDHR4 ZNF80 CRIPTO GLIS1 DNAJC5B SH2D2A SPAG17 FCRL6 NTNG2 C1S FAXC LILRB3 SAMD3 NCF4 PTPN7 TBX21 APOBEC3H MEF2B LAX1 CYP2D6 ZNF728 AMY2B CD6 NFKBID ACSM4 ADCY10 MAGEC3 PDC CLEC1B PROP1 GABRR2 FCGR1A P2RX5 IL26 FGF20 PABPN1 KCNV2 ASIC3 ERICH6B ZACN PSORS1C1 TTC16 TNIP3 CXCL5 KRT32 C1QC RAB42 SCRG1 CD7 CLVS2 GPC2 SCIN GPRC6A CCR7 C19orf84 PLA2G7 ITGAD PAEP CYP17A1 ATP6V1G3 TNNI1 TAC4 CD72 SCNN1A GNA15 PIK3C2G CCDC57 RIMBP2 CLDN19 RSPO4 NPIPB6 TMPRSS4 TASL PGGHG KPNA7 ALDH1A2 CDKN2A SLC6A3 U2AF1 DHPS CPNE7 PPP1R1A GZMK TMEM213 CLDN8 TLR8 RBM44 TNFAIP2 C20orf203 FSTL4 STAT4 GTSF1L PCDHA12 LRIT2 GRIK5 HEATR9 UNC5A MYO1F OR10Q1 OR13A1 AGAP6 BDKRB2 GAD2 FASLG SERPINA4 VAMP1 FXYD7 SAPCD1 RAP1GAP SPTBN2 COL23A1 NOP2 PLG TEX11 KLK1 TAGLN3 HAPLN3 EIF4A1 GGT6 F11 MYB CIITA INSL6 GZMH C16orf89 PRSS22 JMJD7 AHNAK2 RNASEK BCL11B BBS1 SIRPB2 PROM2 MYH14 GOLGA6L2 FGF17 CLEC12A PSG5 DUSP15 DDX39B TAC1 HCRTR2 HLA-DQA2 NUPR2 CALHM6 RANBP3L UNCX CTSE CATSPERH FPR3 SPOUT1 C18orf63 FAM3B RHOH TRIM74 MCHR1 NEIL3 AGR2 CARD11 ANKRD33 PAK6 PDCD1 CHGB CLDN16 NPIPA2 CRYGS FA2H EOMES PRKCG PTGER1 IL2RG SPATA21 LAG3 APOL5 KLRC4-KLRK1 GAPT TESPA1 CDCA2 NRK SLC1A3 TNFRSF17 WAS GCOM1 ZBP1 APBB1IP LGALS12 SIRPB1 ADAM18 SLC52A3 EPYC TMEM121B PIK3R6 TAF10 ATG16L2 TMIGD2 ITK NPIPA5 RNASE3 IGFL4 AGAP5 IKZF3 GABRD LAIR2 PLEK FAM169A NPIPB12 STAP1 TTR SIGLEC8 LSP1 SCIMP LAT CHIT1 RASL11B CSAD CHRNA1 CDH16 EME2 IGFL2 SLC7A13 CALML4 SCNN1B PAK5 TNFRSF18 GTSF1 CNTN1 MS4A7 ADAMDEC1 VAV1 CTSW GOLGA8M JCHAIN ATP8B3 LCN2 RPS10 KLRC2 SLC22A14 LILRB4 INTS6L SLFN12L HCLS1 TYRP1 RELT PPM1E ZNF98 AP1M2 POU2F2 P2RY12 EGLN3 IL10RA ZNF831 ATP1A3 LRRC71 TAC3 CXCR3 STRC CD38 ADGRE1 SH3GL2 SPDYE3 SLAMF7 LIME1 G6PC1 CLEC19A ALDH3B2 CEACAM4 PNCK CAPN12 MPP7 DEF6 WFDC10B IL21 TTC24 IL17REL PLA2G4D PRDM16 FAM153A MAPK8IP3 DPEP3 CD80 PSMA2 STMN2 PRSS53 FAM78A SLC12A1 LYPD6 AIM2 TNNC1 ZAP70 CABP7 CKMT2 ENO2 TIPE2 CYP2B6 GADL1 KLRG2 RASGRP4 LCP2 SLC9A5 TFCP2L1 SPDYA PLA2G4F TMPRSS5 CEACAM20 AURKB PLA2G3 WDR97 CD70 HHLA2 WDFY4 LYZL1 RFX8 SLC13A4 SCN2A HAUS7 ASB2 SEC31B OVOL1 ERVMER34-1 NPPA OGDHL SIGLEC9 JMJD7-PLA2G4B ZAN OR2A4 PIGR ALDOB OR9A4 GRM1 NKX2-5 GSDMB ST8SIA1 MSS51 MAMDC4 CCL5 ITGAL PLGLB1 KLK14 LCAT H2BC9 CPT1B PTGER3 DIRAS1 SACK1B ATP12A L1CAM MEI1 TRIML2 AVPR2 HLA-DQA1 NHERF4 SLC10A1 SDS CYP3A43 LPAR5 B4GALNT2 SLC9A4 CD5 KCNK9 SNX15 HPCAL4 CAPN3 L3MBTL1 MAB21L3 SPAG4 CD37 ISL2 CD244 CCR3 ISG20 GCNA CES4A TMPRSS2 RUNX3 PAPPA2 TERB1 DEGS2 TFAP2B KCNAB3 SLFNL1 CCDC200 CDK3 BEX1 MUC3A ANKZF1 PILRB SIGLEC10 STIMATE-MUSTN1 P2RX7 ODAM OSCAR PADI1 DNHD1 SPACDR PPDPFL KIF1A PKD2L1 TBCE ILK PARVG GPR15LG TMEM156 SLCO5A1 SHISAL2A MYO18A GPC5 EFCAB3 TCEAL2 SLC17A2 TMC8 CCL19 SNX20 FFAR4 FAM177B RGS1 LAIR1 MYBPC3 CYP4F2 UNC13D CFAP96 CALML6 SCN2B TNFRSF9 MS4A14 CLECL1 HSD11B2 HS6ST2 UNC5D TMEM61 SLC17A9 ACAP1 PARP15 FABP7 HILPDA LAPTM5 CCL3 NOL12 LILRB2 COL27A1 INHBB RASSF4 CNGA1 VSIG1 CXCL11 ANKRD23 POU3F4 RHEX CFAP119 ZBTB32 CD86 TNFAIP6 PRSS37 FCRL2 CD8A SOWAHA ADAM8 LRRC66 RPP21 IL12RB1 SLAMF6 RNASE2 TRAF3IP3 EPB41L4B PLEKHG4 REG1B PRG2 UNC13C ANGPTL4 LENG8 LYG2 IL27 PCDHA11 CD300LB TERT PIK3R2 LHFPL5 MSR1 PFDN5 ZNF83 NCR3 APOC1 DAPP1 CRHBP SH3BP1 SLC37A2 GABRA2 FERMT3 RUBCNL ATAD3B HSPA6 DDX47 HSH2D GIPR TTPA TVP23A ANO9 DTHD1 MXD3 OR52N4 RETN IFFO1 CRISP2 GIMAP5 DEFB132 HTR7 PACRG TMEM45B RGS18 CD79A CHRNA6 TFR2 CTAGE9 DOCK2 INSYN1 C2 CARMIL2 ZDHHC11 MSTN NPIPB11 OCLN OLFM3 KNG1 SIM1 TAS2R4 AANAT CTXN3
Column: 10238_2025_2026_MOESM1_ESM.xlsx-limma_highvslow_logFC1-Unnamed_0

Genes (92): MAPK10 MYLK4 MLKL RET MYO3B DMPK FRK TESK2 BMPR1B NRK PDK2 NME8 CDK19 BCR PAK6 SGK2 GSK3B AURKA FGR TTBK1 MYO3A KIT CDKL1 TRIM24 MAP3K9 CDK14 PDK1 NME1 EPHB1 CAMK1D BUB1B PBK BAZ1A DYRK2 LRRK1 STK39 BUB1 ITK STRADB CDC7 PNCK CDK18 PRKCA EGFR SIK3 FES CHEK2 ZAP70 BRSK1 PRKCG STK10 AKT2 LYN STK25 TRIB3 RPS6KA6 FLT1 ACVR1C CAMK2B PKN1 MELK PLK2 PLK1 KSR1 NTRK1 PLK4 LCK MET DYRK3 STK33 MAST4 ADCK2 KALRN PRKCD DCLK1 PKDCC STK17B ERBB4 CSF1R WNK3 HCK CAMK2A TYRO3 TTK MAPKAPK2 BTK WNK4 AXL STK35 ADCK1 NEK2 MAP3K13
Column: 10238_2025_2026_MOESM2_ESM.xlsx-COX-Variable

Paper: PMC12769960
